Gene lists read by software from the paper's tables and supplementary files (Rummagene). Names were converted to human gene symbols, whatever the organism studied; row order is not kept.

Genes (5): ID4 GAPDH JAG1 ABCG2 RBPJ
Column: jcav11p3846.nxml--Unnamed_0
Caption: Total RNA was extracted using an RNA Isolation Plus kit (Cat. #9**1**)  Oligonucleotide primers used for qRT-PCRID4MRP1P-gpABCG2Notch1CBF1Hes1JAG1GAPDH

Paper: PMC7171490
